Paper: PMC6712061
Gene lists read by software from the paper's tables and supplementary files (Rummagene). Names were converted to human gene symbols, whatever the organism studied; row order is not kept.

Column: fimmu-10-01964.nxml--Gene_symbol
Caption: CYBB are located on the X-chromosome lead to X-linked recessive mode of inheritance (13) (**Table 1**)  A list of the currently known 15 genes reported to be associated with Mendelian susceptibility to mycobacterial diseasesIL12BIL12RB1IKBKGIFNGR1IFNGR2STAT1IRF8CYBBISG15RORCJAK1IL12RB2IL23RSPPL2A
Genes (14): STAT1 IFNGR1 IL23R ISG15 IL12RB2 IRF8 IL12RB1 RORC IL12B JAK1 CYBB SPPL2A IKBKG IFNGR2
